Gene lists read by software from the paper's tables and supplementary files (Rummagene). Names were converted to human gene symbols, whatever the organism studied; row order is not kept.

Genes (11): MET MDM4 NSD2 CIC IDH1 TP53 PIK3CA NOTCH1 ATRX TERT TET2
Column: 40478_2020_998_MOESM3_ESM.xlsx-Sheet1-Unnamed_4
Caption: the two different components of the subsequent resection (Table 1, Supplemental Tables 1 and **2**)  Additional file 3

Genes (8): TP53 IDH1 NOTCH1 PIK3CA ATRX MDM4 TERT CIC
Column: 40478_2020_Article_998.nxml--Genomic_Alteration
Caption: Next-generation sequencing (NGS) studies were performed as previously described [**1**]  Genomic alterations identified by NGS in each tumor componentGeneIDH1TERTCIC–TP53ATRXNOTCH1PIK3CAMDM4

Paper: PMC7372861
